Source: Rummagene, which extracts columns of genes from supplementary tables. Genes are given as human symbols even where the study used another organism, and not in the table's order.

Genes (38): ADAM17, BAMBI, BMP2, DKK1, DLK2, DLL4, DTX1, DTX3L, DTX4, FGF11, FGF12, FGF2, FGF21, FGFBP1, FGFR1, FOXI3, GATA3, GLI3, HEY1, HOXC13, JAG2, LHX2, MSX2, MYC, PRKX, SAMD5, SOX9, STAT3, SUFU, TFAP2A, TGFB1, TGFBR2, TGFBRAP1, TP63, WIF1, WNT2, WNT3, WNT4
Column: 12864_2018_Article_4603.nxml--Genes
Caption: by an ncRNA regulatory network that involves the action of ceRNAs. Our results (Table **3**)  ncRNAs and their potential target genes involved in HF cycleTranscription FactorsSTAT3TP63SOX9MYCTFAP2LHX2MSX2FOXI3HOXC13GATA3WNT/TGFB relatedWNT2WNT3WNT4WIF1DKK1TGFBR2SAMD5TGFB1BAMBIFGF/FGFR relatedFGF2FGF11FGF12FGF21FGFBP1FGFR1Notch relatedDLL4JAG2ADAM17HEY1DLK2DTX1DTX3LDTX4SHH relatedSUFUPRKXGLI3BMP/TGFβ relatedBMP2TGFBRAP1

Paper: PMC5870523
